Gene lists read by software from the paper's tables and supplementary files (Rummagene). Names were converted to human gene symbols, whatever the organism studied; row order is not kept.

Genes (16): CCR5, CD209, CFH, DHX58, IFIH1, IFNAR1, IFNB1, IL6, IL6R, MAVS, MYD88, RIGI, TICAM1, TLR3, TLR7, TLR8
Column: pntd.0003584.s002.docx-0-Gene
Caption: intensity; the remaining SNPs were all in Hardy-Weinberg equilibrium. Allelic frequencies are included in **S1 Table**  Allele frequencies for SNPs included in analysis.(DOCX)  Click here for additional data file

Paper: PMC4355584
